Paper: PMC8741364
Gene lists read by software from the paper's tables and supplementary files (Rummagene). Names were converted to human gene symbols, whatever the organism studied; row order is not kept.

Column: 6251559.f1.docx-0-Gene
Caption: Table S1. Primer sequences required for QPCR analysis  Click here for additional data file
Genes (5): CCL20 GAPDH IL6 PCNA VEGFA
